Paper: PMC9675784
Gene lists read by software from the paper's tables and supplementary files (Rummagene). Names were converted to human gene symbols, whatever the organism studied; row order is not kept.

Column: 41598_2022_Article_24550.nxml--Gene
Caption: PBMCs and performing bulk RNA-seq (Supplemental Table 1). We compared the transcriptional profiles from **3**  Transcriptional analysis: top coexpression module genes after 24 hoursNINJ1PHLDA1FCARFAM27BATG2ALOXL1HIF1AMIR22HGKLHL15MIR6750HSPA1BMIR6821PER1SESN2SUMO1P1RND1NXT1RGCCKCNK7SPATC1SPTLC1P1WNK4IL6USP2C7orf61BTBD19MIR6775IL1B
Genes (28): PI3 PLAU CACNA1E KRT23 CSF1 CMTM2 FCGR3B DDIT3 ADM ALPL CNTNAP3 IL1R2 CXCL8 PHOSPHO1 HCAR2 G0S2 CFAP210 CSRNP1 MME CA4 CYP4F3 MMP25 NAMPT NFKBIA MMP9 BTNL8 PPP1R15A PLIN4

Column: 41598_2022_Article_24550.nxml--Gene_1
Genes (26): TNFAIP3 CCN3 ATF3 NIPAL4 PLIN5 GADD45B COXFA4L3 PMAIP1 LRG1 NSUN7 TNFAIP6 FFAR2 PROK2 PLK3 GADD45G ICAM1 MGAM DCST1 FOSB CNTNAP3B CFAP45 CHI3L1 ZC3H12A IFNG HCAR3 NECAB2

Column: 41598_2022_Article_24550.nxml--Gene_2
Genes (28): KIAA0319 BCL2A1 CYP11A1 IL1RN VEGFA CXCR2 LAMB3 FBXL13 TRPM6 GARIN4 PELI1 TNF CD83 PHLDA2 IL1A SLC25A37 ZFP36 TRIB1 MAFF GLIS2 ID1 TNFRSF10C UPB1 COL1A1 JUND SFN MAPK8IP1 AOC3

Column: 41598_2022_Article_24550.nxml--Gene_3
Genes (23): PLAUR PIGA GCM1 INSC NAV3 DUSP8 CEACAM3 EDN1 CEBPB PPP1R15B KLF5 CCL3 ELL BCL3 DAPK2 ZDHHC18 DNAAF1 C17orf107 MYL4 NFKBIZ DUSP10 KREMEN1 REM2

Column: 41598_2022_Article_24550.nxml--Gene_4
Genes (24): PANX2 AOC2 HSPA2 MANSC1 CAMK1G RGS1 ITPRIP MATCAP2 SOBP KLF6 CCNJL LIMK2 PHACTR1 PIM3 NR4A3 YPEL5 LRRC70 ROPN1L PLA1A ZBTB10 F12 IER5 FFAR3 MIDN

Column: 41598_2022_Article_24550.nxml--Gene_5
Genes (21): BTBD19 WNK4 RND1 NXT1 ATG2A HSPA1B HIF1A KLHL15 PHLDA1 KCNK7 IL6 SPATC1 NINJ1 FCAR LOXL1 SESN2 SPACDR IL1B USP2 PER1 RGCC
